Source: Rummagene, which extracts columns of genes from supplementary tables. Genes are given as human symbols even where the study used another organism, and not in the table's order.

Genes (2257): AACS, AAGAB, AAMP, AARS1, AARS2, AARSD1, ABCA5, ABCB1, ABCB6, ABCD1, ABCD3, ABCE1, ABCF1, ABCF2, ABCF3, ABHD10, ABHD11, ABHD14B, ABHD16A, ABR, ABRAXAS2, ACAA1, ACAA2, ACACA, ACAD9, ACADM, ACADSB, ACADVL, ACAP2, ACAT1, ACAT2, ACBD3, ACIN1, ACLY, ACO1, ACO2, ACOT13, ACOT7, ACOT8, ACOT9, ACP2, ACSF3, ACSL3, ACSL4, ACSS3, ACTL6A, ACTN1, ACTN4, ACTR1A, ACTR2, ACTR3, ADAM10, ADAR, ADD1, ADD3, ADH5, ADI1, ADISSP, ADK, ADPGK, ADRM1, ADSL, ADSS2, AFG3L2, AGAP3, AGBL1, AGFG1, AGK, AGL, AGO2, AHCY, AHCYL1, AHNAK, AHSA1, AIDA, AIFM1, AIFM2, AIMP1, AIMP2, AIP, AK1, AK2, AK3, AK6, AKAP10, AKR1A1, AKR1C2, AKR7A2, AKT1, AKT2, ALB, ALDH18A1, ALDH1B1, ALDH4A1, ALDH5A1, ALDH6A1, ALDH7A1, ALDH9A1, ALDOA, ALDOC, ALG1, ALG13, ALG3, ALKBH4, ALPK1, ALYREF, AMZ2, ANAPC1, ANAPC4, ANAPC7, ANK3, ANKFY1, ANKH, ANKRD17, ANKRD28, ANKRD36B, ANKRD50, ANKRD52, ANKZF1, ANP32B, ANP32E, ANXA11, ANXA2, ANXA3, ANXA4, ANXA5, ANXA6, ANXA7, AP1B1, AP1G1, AP1M1, AP1M2, AP1S1, AP2A1, AP2A2, AP2B1, AP2M1, AP2S1, AP3B1, AP3D1, AP3M1, AP4E1, AP4S1, APEH, APEX1, APLP2, APMAP, APPL1, APRT, ARAF, ARAP1, ARCN1, ARF4, ARF5, ARF6, ARFGAP1, ARFGAP2, ARFGEF2, ARHGAP1, ARHGAP33, ARHGAP35, ARHGDIA, ARHGEF1, ARL1, ARL2, ARL3, ARL6IP4, ARL6IP5, ARL8A, ARL8B, ARMC1, ARMC6, ARPC1A, ARPC1B, ARPC2, ARPC3, ARPC4, ARRB1, ASAH1, ASCC1, ASCC3, ASMTL, ASNS, ASPSCR1, ASS1, ATAD3A, ATG101, ATG2B, ATG3, ATG7, ATG9A, ATIC, ATL3, ATP13A1, ATP1A1, ATP1B1, ATP1B3, ATP2A2, ATP2A3, ATP2B1, ATP2C1, ATP5F1A, ATP5F1B, ATP5F1C, ATP5MF, ATP5MG, ATP5PO, ATP6V0A1, ATP6V0D1, ATP6V1A, ATP6V1B2, ATP6V1C1, ATP6V1H, ATXN3, AVL9, BAG2, BAG3, BAG6, BANF1, BAP1, BAX, BCAR1, BCCIP, BCKDHA, BCS1L, BDH1, BDH2, BIRC6, BLTP2, BLVRA, BLVRB, BOLA2, BPHL, BPNT1, BRAT1, BRCC3, BRIP1, BSG, BTF3, BUB3, BZW1, C11orf98, C1QA, C1QB, C1QBP, C1R, C1orf35, C2CD5, C3, C4A, C5orf22, C8orf82, CA12, CACYBP, CAD, CALR, CAMK2G, CAND1, CANX, CAP1, CAP2, CAPN1, CAPN7, CAPRIN1, CAPZA1, CAPZA2, CAPZB, CARM1, CARS1, CASP6, CASP7, CASP8, CASTOR2, CBR1, CBR4, CBS, CBX3, CC2D1A, CCAR1, CCAR2, CCDC47, CCDC6, CCNT1, CCT2, CCT3, CCT4, CCT5, CCT6A, CCT7, CCT8, CDC16, CDC23, CDC27, CDC37, CDC42, CDC42BPA, CDC42BPB, CDC5L, CDC73, CDH1, CDIPT, CDK1, CDK2, CDK4, CDK5, CDK9, CELF1, CEPT1, CERT1, CFAP20, CFL1, CHD1L, CHEK2, CHID1, CHLSN, CHMP2B, CHORDC1, CHPT1, CIAO1, CIAPIN1, CKAP4, CKAP5, CKB, CLDN3, CLDN7, CLIC1, CLIC4, CLINT1, CLP1, CLPTM1, CLPX, CLTC, CLUH, CMAS, CMPK1, CMTR1, CNBP, CNDP2, CNN2, CNNM3, CNNM4, CNOT1, CNOT10, CNOT12, CNOT2, CNOT7, CNOT8, CNP, COG1, COG2, COLGALT1, COMMD3, COMMD4, COMT, COPA, COPB1, COPB2, COPG1, COPG2, COPS2, COPS4, COPS5, COPS6, COPZ1, COQ6, CORO1A, CORO1B, CORO1C, COX7A2, COXFA4, CPNE1, CPNE3, CPSF1, CPSF3, CPSF7, CPT1A, CPT2, CRABP2, CRBN, CRNKL1, CRYL1, CRYZ, CS, CSDE1, CSE1L, CSK, CSNK1A1, CSNK2A1, CSNK2A2, CSRP1, CSTF1, CTBP1, CTBP2, CTNNA1, CTNNB1, CTNND1, CTPS1, CTPS2, CTSA, CTSB, CTSD, CTTN, CTU1, CTU2, CUL1, CUL2, CUL3, CUL4A, CUL4B, CWF19L1, CYB5R1, CYB5R3, CYCS, CYFIP1, CYFIP2, CYLD, CYRIB, D2HGDH, DAD1, DARS1, DARS2, DBI, DBR1, DCAF1, DCAF7, DCAF8, DCK, DCP1A, DCPH1, DCPS, DCTD, DCTN1, DCTN4, DCXR, DDB1, DDI2, DDOST, DDT, DDX1, DDX17, DDX18, DDX19A, DDX20, DDX21, DDX23, DDX24, DDX39A, DDX39B, DDX3X, DDX41, DDX42, DDX46, DDX47, DDX5, DDX6, DECR1, DECR2, DERL1, DERL2, DHCR24, DHCR7, DHFR, DHODH, DHPS, DHRS7B, DHTKD1, DHX15, DHX16, DHX29, DHX30, DHX36, DHX38, DHX40, DHX57, DHX8, DHX9, DIAPH1, DICER1, DIMT1, DIP2B, DIS3, DISP1, DLAT, DLD, DLST, DMXL2, DNAAF10, DNAAF5, DNAJA1, DNAJA2, DNAJA3, DNAJB1, DNAJB6, DNAJC10, DNAJC11, DNAJC13, DNAJC18, DNAJC2, DNM1L, DNM2, DNMT1, DNPEP, DPCD, DPH1, DPM1, DPP3, DPP9, DRG1, DRG2, DSCAM, DSG2, DSP, DSTN, DTD1, DTWD1, DTYMK, DUS2, DUSP23, DUT, DYM, DYNC1H1, DYNC1I2, DYNC1LI1, DYNC1LI2, DYNLL1, DYNLRB1, DYNLT1, ECH1, ECHS1, ECI1, ECPAS, EDC4, EED, EEF1A2, EEF1B2, EEF1D, EEF1E1, EEF1G, EEF2, EEF2K, EEFSEC, EEIG2, EFL1, EFS, EFTUD2, EHD1, EHD4, EHMT1, EIF2A, EIF2AK2, EIF2B1, EIF2B3, EIF2B4, EIF2B5, EIF2D, EIF2S1, EIF2S2, EIF2S3, EIF3A, EIF3B, EIF3D, EIF3E, EIF3F, EIF3G, EIF3H, EIF3I, EIF3J, EIF3K, EIF3L, EIF3M, EIF4A1, EIF4A2, EIF4A3, EIF4E, EIF4G1, EIF4G2, EIF5B, EIF6, ELAC2, ELAPOR1, ELAVL1, ELOB, ELOC, ELOVL5, ELP1, ELP2, ELP3, EMC1, EMC3, EMD, EMG1, EML2, EML3, EML4, ENO1, ENOPH1, EPB41L5, EPCAM, EPHA3, EPHB3, EPHB4, EPM2AIP1, EPPK1, EPRS1, ERCC2, ERGIC1, ERGIC2, ERI3, ERLEC1, ERLIN2, ERMP1, ERO1A, ERP29, ERP44, ESPL1, ESRP1, ESYT1, ESYT2, ETF1, ETFA, ETFB, EXOC2, EXOSC1, EXOSC10, EXOSC2, EXOSC4, EXOSC6, EXOSC7, EXOSC8, EXOSC9, EZR, FAF2, FAH, FAHD1, FAHD2A, FAM120A, FAM20B, FAM91A1, FANCI, FAR1, FARS2, FARSA, FARSB, FASN, FASTKD4, FAU, FBL, FBP1, FBP2, FBXO22, FDPS, FDXR, FECH, FEN1, FERMT2, FGG, FH, FIBP, FKBP10, FKBP15, FKBP2, FKBP4, FLAD1, FLG2, FLII, FLNA, FLNB, FLOT1, FLOT2, FLT1, FOXK1, FREM2, FRG1, FRMD6, FSCN1, FTO, FUBP1, FUT8, FXR1, FXR2, G3BP1, G3BP2, G6PD, GAK, GALE, GALK1, GALK2, GALNT6, GALNT7, GANAB, GAPDH, GARS1, GART, GBE1, GCDH, GCLC, GCLM, GCN1, GDI1, GDI2, GEMIN4, GEMIN5, GET3, GET4, GFM1, GFPT1, GFRA1, GFUS, GGCT, GGH, GLB1, GLG1, GLMN, GLOD4, GLS, GLUD1, GMDS, GMFB, GMPPA, GMPPB, GMPR2, GMPS, GNA11, GNA13, GNAI2, GNAI3, GNAS, GNB1, GNB1L, GNB2, GNL1, GNL3, GNPDA1, GNPNAT1, GNS, GOLGA4, GOLIM4, GORASP2, GOT1, GOT2, GPAA1, GPD1L, GPD2, GPHN, GPI, GPS1, GREB1, GRHPR, GRIA2, GRPEL1, GRTP1, GRWD1, GSK3A, GSK3B, GSPT1, GSPT2, GSR, GSS, GSTM3, GSTO1, GTF2H4, GTF2I, GTF3C1, GTF3C3, GTF3C4, GTF3C5, GTPBP4, GYG1, GYS1, H1-10, H1-5, H4C1, HACD3, HACL2, HADH, HADHA, HADHB, HAGH, HARS1, HAT1, HBS1L, HCFC1, HDAC1, HDAC2, HDAC3, HDHD2, HDHD5, HDLBP, HEATR6, HECTD1, HERC1, HERC2, HERC4, HEXA, HIBADH, HIBCH, HID1, HIF1AN, HIKESHI, HINT1, HINT2, HK1, HK2, HLA-C, HLTF, HM13, HMBS, HMCES, HMGCS1, HNRNPA0, HNRNPA1, HNRNPA2B1, HNRNPA3, HNRNPAB, HNRNPC, HNRNPD, HNRNPF, HNRNPH1, HNRNPH2, HNRNPH3, HNRNPK, HNRNPL, HNRNPLL, HNRNPM, HNRNPR, HNRNPU, HNRNPUL1, HNRNPUL2, HPDL, HPRT1, HPS3, HPS6, HSD17B10, HSD17B4, HSDL1, HSDL2, HSP90AA1, HSP90AB1, HSP90B1, HSPA14, HSPA2, HSPA4, HSPA4L, HSPA5, HSPA8, HSPA9, HSPB1, HSPBP1, HSPD1, HSPE1, HSPH1, HTATSF1, HTRA2, HTT, HUWE1, HYOU1, IARS1, IARS2, IDE, IDH1, IDH2, IDH3A, IDH3B, IDH3G, IDI1, IFI30, IFT46, IGF2R, IGSF3, ILF2, ILF3, ILK, ILKAP, IMMT, IMPA1, IMPDH1, IMPDH2, INPP4B, INPP5K, INPPL1, INTS11, INTS13, INTS14, IPO11, IPO4, IPO5, IPO7, IPO8, IPO9, IQGAP1, ISOC1, ITGA2, ITGB1, ITPA, ITPK1, IVD, JMJD6, JOSD2, JUP, KARS1, KBTBD7, KDM1A, KDM3B, KDSR, KEAP1, KHDRBS1, KHSRP, KIF11, KIF15, KIF1B, KIF23, KIF2A, KIF4A, KIF5B, KIFC1, KLHDC4, KNTC1, KPNA2, KPNA3, KPNA6, KPNB1, KRAS, KRT1, KRT10, KRT14, KRT18, KRT19, KRT2, KRT5, KRT8, KRT9, KRTCAP2, KYAT3, KYNU, L2HGDH, LAMA3, LAMP1, LAMTOR2, LAMTOR3, LANCL1, LAP3, LARP1, LARS1, LCMT1, LDHA, LDHB, LGALS1, LGALS3BP, LGALS8, LGI1, LIG1, LIG3, LIMA1, LLGL1, LLGL2, LMAN1, LMAN2, LMNA, LONP1, LPCAT1, LRBA, LRPPRC, LRRC40, LRRC47, LRRC59, LRSAM1, LSG1, LSM12, LSM2, LSR, LSS, LTA4H, LTF, LTN1, LXN, LYPLA1, LYPLAL1, LYSMD2, MACROD1, MAD2L1, MADD, MAEA, MAGED2, MAGT1, MAIP1, MAL2, MAN2A1, MAP1S, MAP2K2, MAP2K3, MAP2K6, MAP4, MAPK13, MAPRE1, MARS1, MASP1, MAT2A, MAT2B, MBOAT7, MCCC1, MCCC2, MCM2, MCM3, MCM4, MCM5, MCM6, MCM7, MCMBP, MCTS1, MDH1, MDH2, ME1, MEAK7, MED12, MED17, MED20, MEMO1, MEPCE, METAP1, METAP2, METTL1, METTL13, METTL16, METTL2B, METTL5, MGME1, MGST1, MGST2, MGST3, MIF, MINK1, MINPP1, MIOS, MIPEP, MKI67, MLF2, MLH1, MLKL, MLST8, MLYCD, MMUT, MOCS2, MOCS3, MOGS, MON2, MORC2, MOV10, MPG, MPP7, MRE11, MRI1, MRPL1, MRPL12, MRPL13, MRPL14, MRPL15, MRPL19, MRPL20, MRPL22, MRPL23, MRPL24, MRPL3, MRPL37, MRPL39, MRPL4, MRPL41, MRPL43, MRPL46, MRPL48, MRPL58, MRPS11, MRPS14, MRPS15, MRPS17, MRPS2, MRPS27, MRPS9, MRTO4, MSH2, MSH3, MSH6, MT-ATP6, MT-CO1, MT-CO2, MT-ND2, MTA1, MTA2, MTCH1, MTDH, MTHFD1, MTHFD1L, MTIF2, MTOR, MTPAP, MTREX, MVD, MVK, MYBBP1A, MYDGF, MYEF2, MYG1, MYH10, MYH14, MYH9, MYL6, MYO1B, MYO1C, MYO1D, MYO5C, MYO6, MYOF, NAA10, NAA15, NAA25, NAA30, NAA50, NAB2, NACA, NACC1, NADK2, NADSYN1, NAE1, NAGK, NAMPT, NANS, NAP1L1, NARS1, NARS2, NAT1, NAT10, NAXE, NCAPD2, NCAPG, NCAPH, NCBP1, NCBP2, NCEH1, NCKAP1, NCLN, NDRG1, NDRG3, NDUFA10, NDUFA9, NDUFB10, NDUFS1, NDUFS2, NDUFS3, NDUFS7, NDUFS8, NDUFV1, NDUFV2, NEDD4, NELFB, NELFCD, NEMF, NFKB1, NFS1, NHERF1, NHLRC2, NIBAN2, NIF3L1, NIFK, NIPSNAP1, NIPSNAP3A, NIT2, NKIRAS2, NKRF, NLE1, NLN, NMD3, NME2, NMT1, NNT, NOB1, NONO, NOP2, NOP58, NPEPL1, NPEPPS, NPLOC4, NPM1, NQO1, NR2C2AP, NRAS, NRBP1, NRDC, NRF1, NSD2, NSDHL, NSF, NSUN2, NSUN5, NT5DC1, NT5DC2, NTPCR, NUB1, NUCLEOLIN, NUDC, NUDCD1, NUDCD2, NUDCD3, NUDT1, NUDT16L1, NUDT3, NUDT6, NUFIP2, NUMA1, NUP155, NUP160, NUP188, NUP205, NUP210, NUP214, NUP37, NUP43, NUP88, NUP93, NUTF2, NXF1, OAT, OCRL, ODR4, OGA, OGDH, OGT, OLA1, OPA1, OSBP, OSBPL11, OSBPL2, OSBPL8, OSBPL9, OSGEP, OSTC, OTUB1, OTUB2, OTUD4, OTUD6B, OTUD7B, OXSR1, P4HA1, P4HB, PA2G4, PAAF1, PABPC1, PABPC4, PACS1, PAF1, PAFAH1B1, PAFAH1B2, PAFAH1B3, PAICS, PAK1IP1, PAK2, PAK4, PALMD, PAN2, PANK4, PAPOLA, PAPSS1, PAPSS2, PARD3, PARD6B, PARK7, PARP1, PARP15, PBK, PC, PCBP1, PCBP2, PCCA, PCID2, PCK2, PCMT1, PCNA, PCNP, PCYOX1L, PCYT1A, PCYT2, PDCD11, PDCD4, PDCD5, PDCD6, PDCD6IP, PDCL, PDE12, PDF, PDHA1, PDHB, PDIA3, PDIA4, PDIA6, PDLIM7, PDPR, PDS5A, PDXDC1, PDXK, PEBP1, PELO, PFAS, PFDN2, PFKL, PFKM, PFKP, PFN1, PFN2, PGAM1, PGAM5, PGD, PGK1, PGLS, PGM1, PGM2, PGP, PHB1, PHB2, PHF6, PHGDH, PHKB, PHLDA2, PI4KA, PICALM, PIEZO1, PIGK, PIGS, PIGT, PIK3C2A, PIK3C3, PIK3R4, PIP5K1A, PIR, PITRM1, PKM, PKN1, PKN2, PKP3, PLAA, PLBD2, PLCB3, PLCG1, PLD3, PLEC, PLEKHF2, PLEKHO2, PLOD1, PLOD3, PLPBP, PLS3, PMM2, PMPCA, PMPCB, PMVK, PNN, PNP, PNPO, PNPT1, POFUT1, POLA1, POLD1, POLD2, POLD3, POLDIP2, POLE, POLE2, POLR1B, POLR1C, POLR1D, POLR1F, POLR2A, POLR2B, POLR2C, POLR2E, POLR2G, POLR2H, POLR3A, POLR3B, POP1, POP4, POP7, POR, PPA1, PPA2, PPAT, PPCS, PPIA, PPIB, PPID, PPIF, PPIH, PPIL1, PPIL3, PPIP5K2, PPM1A, PPM1B, PPM1E, PPM1G, PPME1, PPP1CA, PPP1CB, PPP1R12A, PPP1R37, PPP1R3D, PPP1R7, PPP2CA, PPP2R1A, PPP2R2A, PPP3CA, PPP4C, PPP4R3A, PPP5C, PPP6C, PPP6R3, PPWD1, PRDX1, PRDX2, PRDX3, PRDX4, PRDX5, PRDX6, PREB, PRELID2, PREP, PREX1, PRIM1, PRKAA1, PRKACA, PRKACB, PRKAG1, PRKAR1A, PRKCD, PRKCI, PRKCSH, PRKDC, PRKRA, PRMT1, PRMT3, PRMT5, PRMT6, PRORP, PRPF19, PRPF3, PRPF31, PRPF4, PRPF40A, PRPF6, PRPF8, PRPS2, PRPSAP1, PRPSAP2, PRRC1, PRSS1, PRTFDC1, PRUNE1, PRXL2A, PSAT1, PSMA1, PSMA2, PSMA3, PSMA4, PSMA5, PSMA6, PSMA7, PSMB1, PSMB2, PSMB3, PSMB4, PSMB5, PSMB6, PSMC1, PSMC2, PSMC3, PSMC4, PSMC5, PSMC6, PSMD1, PSMD11, PSMD12, PSMD13, PSMD14, PSMD2, PSMD3, PSMD4, PSMD5, PSMD6, PSMD7, PSMD8, PSMD9, PSME1, PSME3, PSME4, PSMF1, PSMG1, PSMG2, PSMG3, PSPC1, PSPH, PTBP1, PTBP3, PTDSS1, PTGES3, PTGR1, PTGR2, PTGR3, PTK2, PTK7, PTPA, PTPN1, PTPN11, PTPN2, PTPN23, PTPN6, PTPRF, PTPRK, PUF60, PURA, PURB, PUS1, PUS7, PWP1, PWP2, PYCR1, PYCR3, PYGB, PYROXD1, QARS1, QNG1, QRICH1, QTRT2, RAB10, RAB11B, RAB12, RAB13, RAB14, RAB18, RAB1A, RAB1B, RAB21, RAB23, RAB25, RAB2A, RAB2B, RAB33B, RAB34, RAB35, RAB3A, RAB3D, RAB3GAP1, RAB4A, RAB5A, RAB5B, RAB5C, RAB6A, RAB7A, RAB8A, RAB8B, RABGAP1, RABGGTA, RABGGTB, RABL6, RAC1, RAC3, RACGAP1, RACK1, RAD21, RAD23B, RAD50, RAE1, RALGAPA1, RALYL, RAN, RANBP1, RANBP2, RANBP3, RANBP9, RANGAP1, RAP1A, RAP2B, RAP2C, RARS1, RASA1, RAVER1, RB1, RBBP4, RBBP5, RBBP7, RBM12, RBM14, RBM17, RBM28, RBM47, RBPJ, RCC1, RCC2, RCE1, RCL1, RDH11, RDX, RECQL, REL, RELA, RER1, RFC1, RFC2, RFC3, RFC4, RFC5, RHEB, RHOA, RHOC, RHOD, RHOG, RHOT2, RIC8A, RIOX2, RIPK1, RIPK2, RMC1, RMDN1, RMND1, RNF123, RNF14, RNF20, RNF213, RNGTT, RNH1, RNMT, RNPEP, RO60, ROCK2, RPA1, RPA2, RPL10, RPL10A, RPL11, RPL12, RPL13, RPL13A, RPL14, RPL15, RPL17, RPL18, RPL18A, RPL19, RPL21, RPL22, RPL22L1, RPL23, RPL23A, RPL24, RPL26, RPL27, RPL27A, RPL28, RPL29, RPL3, RPL30, RPL31, RPL32, RPL34, RPL35, RPL35A, RPL36, RPL36AL, RPL37A, RPL4, RPL5, RPL6, RPL7, RPL7A, RPL7L1, RPL8, RPL9, RPLP0, RPLP2, RPN1, RPN2, RPP14, RPP30, RPP40, RPS10, RPS11, RPS12, RPS13, RPS14, RPS15, RPS15A, RPS16, RPS17, RPS18, RPS19, RPS2, RPS20, RPS21, RPS23, RPS24, RPS25, RPS26, RPS27, RPS27A, RPS27L, RPS28, RPS29, RPS3, RPS3A, RPS4X, RPS5, RPS6, RPS6KA1, RPS6KA3, RPS6KA5, RPS6KB1, RPS7, RPS8, RPS9, RPSA, RPTOR, RRAS, RRM1, RRM2, RRM2B, RRN3, RSL1D1, RTCA, RTCB, RTF1, RTKN, RUFY1, RUVBL1, RUVBL2, S100A11, S100A6, S100A7, S100A8, S100A9, SACK1B, SACK1D, SACK1H, SACM1L, SAE1, SAFB2, SAMM50, SAR1A, SARS1, SARS2, SART3, SBDS, SBNO1, SCAMP3, SCAMP4, SCARB1, SCD, SCFD1, SCRIB, SCRN1, SCYL1, SCYL2, SDC1, SDC4, SDHA, SDSL, SEC11A, SEC13, SEC22B, SEC23A, SEC23B, SEC23IP, SEC24A, SEC24B, SEC24C, SEC24D, SEC31A, SEC61A1, SEC63, SEH1L, SELENBP1, SEMA3C, SEPTIN11, SEPTIN2, SEPTIN7, SEPTIN9, SERPINB1, SERPINB6, SERPINH1, SETD3, SETDB1, SF3B1, SF3B2, SF3B3, SF3B6, SFN, SFPQ, SFXN1, SGPL1, SHKBP1, SHMT1, SHMT2, SHOC2, SHPK, SKIC2, SKIC3, SKIC8, SLC10A1, SLC16A1, SLC16A3, SLC1A4, SLC1A5, SLC25A1, SLC25A10, SLC25A11, SLC25A12, SLC25A13, SLC25A15, SLC25A20, SLC25A22, SLC25A3, SLC25A4, SLC25A5, SLC25A6, SLC26A2, SLC27A2, SLC27A4, SLC29A1, SLC2A1, SLC30A7, SLC35B2, SLC35E1, SLC3A2, SLC4A1AP, SLC5A6, SLC67A1, SLC7A1, SLC7A5, SMAP1, SMARCA4, SMARCA5, SMARCAL1, SMC1A, SMC2, SMC3, SMC4, SMCHD1, SMG8, SMS, SMU1, SMYD5, SNCB, SND1, SNRNP200, SNRNP40, SNRPA1, SNRPD1, SNRPD2, SNRPD3, SNRPE, SNRPF, SNTB2, SNU13, SNX1, SNX17, SNX2, SNX27, SNX3, SNX6, SON, SORD, SORT1, SPAG9, SPCS2, SPCS3, SPG21, SPINT1, SPPL2A, SPR, SPRYD4, SPRYD7, SPTAN1, SPTBN1, SPTBN2, SPTLC1, SPTLC2, SQLE, SQOR, SRC, SRCAP, SRM, SRP14, SRP54, SRP68, SRP72, SRP9, SRPK1, SRPRA, SRPRB, SRR, SRRM2, SRRT, SRSF1, SRSF2, SRSF3, SRSF5, SRSF7, SSB, SSBP1, SSH3, SSR4, SSRP1, ST14, STARD10, STAT1, STAT3, STAT4, STAU1, STAU2, STIP1, STK26, STK3, STOML2, STRAP, STRBP, STRN, STRN3, STT3A, STT3B, STUB1, STXBP3, SUB1, SUCLA2, SUCLG1, SUCLG2, SUGT1, SULT2B1, SUPT16H, SUPT5H, SUPT6H, SUPV3L1, SURF4, SYNCRIP, SYNPO2L, SYPL1, SYTL2, TACO1, TACSTD2, TAF15, TAGLN2, TALDO1, TAMM41, TANC1, TAOK2, TAOK3, TARDBP, TARS1, TARS2, TATDN1, TBC1D15, TBC1D24, TBC1D9B, TBCB, TBCC, TBCD, TBK1, TBL1XR1, TBL2, TBL3, TCAF1, TCERG1, TCOF1, TCP1, TDP2, TDRD7, TECR, TELO2, TFRC, TGFBRAP1, THBS1, THEM6, THG1L, THNSL1, THOC3, THOC6, THOP1, THSD4, THUMPD1, THUMPD3, TIGAR, TIMM21, TIMM23, TIMM29, TIMM44, TIPRL, TK1, TKFC, TKT, TLE3, TLE7, TLN1, TM7SF2, TM9SF1, TM9SF2, TM9SF3, TM9SF4, TMBIM6, TMED1, TMED10, TMED2, TMED3, TMED4, TMED9, TMEM106B, TMEM205, TMEM33, TMEM43, TMEM70, TMOD3, TMT1A, TMTC3, TMX2, TNPO1, TNPO2, TNPO3, TOMM40, TOP2A, TOP2B, TOR1A, TOR1AIP2, TPD52, TPI1, TPM3, TPP2, TPT1, TRA2B, TRAF2, TRAP1, TRAPPC2L, TRAPPC4, TRAPPC8, TRAPPC9, TRIM16, TRIM25, TRIM28, TRIM3, TRIM33, TRIM56, TRIP13, TRIP6, TRMT1, TRMT10C, TRMT11, TRMT112, TRMT1L, TRMT5, TRMT6, TRMT61A, TRNT1, TSEN34, TSFM, TSG101, TSR1, TST, TTC39A, TTI1, TTLL12, TUBA1C, TUBB, TUBB2A, TUBB2B, TUBB3, TUBB4B, TUBB6, TUBG1, TUBGCP2, TUBGCP3, TUBGCP4, TUFM, TUSC3, TWF1, TXN, TXNDC17, TXNDC5, TXNDC9, TXNIP, TXNL1, TXNRD1, TYSND1, TYW5, U2AF2, U2SURP, UAP1, UBA1, UBA2, UBA3, UBA5, UBA6, UBAC2, UBAP2L, UBE2D3, UBE2I, UBE2K, UBE2M, UBE2N, UBE2O, UBE2Q1, UBE2S, UBE2V1, UBE2V2, UBE2Z, UBE3A, UBE3C, UBE4A, UBL3, UBLCP1, UBR2, UBR3, UBR4, UBR5, UBR7, UBXN1, UCHL3, UCHL5, UCK2, UEVLD, UFD1, UFL1, UFM1, UFSP2, UGDH, UGGT1, UGP2, UMPS, UNC45A, UNG, UPF1, UQCR10, UQCRC1, UQCRC2, UQCRFS1, USO1, USP1, USP10, USP11, USP12, USP13, USP14, USP15, USP16, USP19, USP20, USP21, USP22, USP24, USP25, USP28, USP3, USP30, USP31, USP32, USP33, USP34, USP35, USP36, USP37, USP38, USP39, USP4, USP40, USP43, USP46, USP47, USP48, USP5, USP7, USP8, USP9X, UXT, VAMP7, VANGL1, VARS1, VASP, VAT1, VAV2, VBP1, VCL, VCP, VCPIP1, VDAC1, VDAC2, VDAC3, VKORC1, VPS11, VPS13A, VPS16, VPS18, VPS26A, VPS29, VPS33B, VPS35, VPS36, VPS45, VPS4B, VPS51, VPS52, VPS53, VTA1, VWA8, WARS1, WASHC4, WASHC5, WDHD1, WDR1, WDR11, WDR18, WDR36, WDR4, WDR44, WDR45B, WDR48, WDR6, WDR70, WDR77, WDR82, WDR83, WNK1, WRAP73, WRNIP1, XPNPEP1, XPNPEP3, XPO1, XPO5, XPO7, XPOT, XRCC1, XRCC5, XRCC6, XRN1, XRN2, XYLB, YARS1, YBX1, YES1, YIPF5, YKT6, YTHDF2, YTHDF3, YWHAB, YWHAE, YWHAG, YWHAH, YWHAQ, YWHAZ, ZC3H15, ZC3H7A, ZC3HAV1, ZFAND6, ZMPSTE24, ZMYM2, ZPR1, ZRANB2, ZWILCH
Column: 44386_2026_92_MOESM7_ESM.xlsx-ON_BENCH_ABPP_PG-Genes

Genes (50): ALG13, ATXN3, BAP1, CYLD, JOSD2, OTUB1, OTUB2, OTUD4, OTUD6B, OTUD7B, PAN2, UCHL3, UCHL5, USP1, USP10, USP11, USP12, USP13, USP14, USP15, USP16, USP19, USP20, USP21, USP22, USP24, USP25, USP28, USP3, USP30, USP31, USP32, USP33, USP34, USP35, USP36, USP37, USP38, USP39, USP4, USP40, USP43, USP46, USP47, USP48, USP5, USP7, USP8, USP9X, VCPIP1
Column: 44386_2026_92_MOESM7_ESM.xlsx-ON_BENCH_ABPP_DUBS-Genes

Paper: PMC13710844 (part 5 of 5)
